Paper: PMC3287875
Source: Rummagene, which extracts columns of genes from supplementary tables. Genes are given as human symbols even where the study used another organism, and not in the table's order.

Column: 1753-6561-5-S9-S39.nxml--Gene
Caption: nonsynonymous SNP analysis, there are more genes with values of Tajima’s D less than −**2**  Statistics aggregated across populationsNonsynonymousAHNAKRELNPOLEPIK3C2BPKD1RANBP2INVSNPC1L1BAIAP3RGPD4CEP250ATMGAB2DNMBPOR8H1CCDC63AverageSynonymousTACC2FRMPD2VPS26AMDN1PTPRSC20ORF26H2AFY2
Genes (22): AHNAK ATM BAIAP3 CCDC63 CEP250 DNMBP FRMPD2 GAB2 INVS MACROH2A2 MDN1 NPC1L1 OR8H1 PIK3C2B PKD1 POLE PTPRS RANBP2 RELN RGPD4 TACC2 VPS26A
